Paper: PMC9531381
Gene lists read by software from the paper's tables and supplementary files (Rummagene). Names were converted to human gene symbols, whatever the organism studied; row order is not kept.

Column: 13287_2022_3178_MOESM1_ESM.docx-0-Genes_name_Human
Caption: USA. Target genes were normalized to β-actin. Primer sequences are listed in Additional file **1**  Additional file 1. Table S1. The primers used for real-time PCR
Genes (5): TNFAIP6, CXCL11, CXCL10, CXCL9, IDO1
